Paper: PMC3865403
Source: Rummagene, which extracts columns of genes from supplementary tables. Genes are given as human symbols even where the study used another organism, and not in the table's order.

Column: ejhg201369a.nxml--Unnamed_0
Caption: of the NF-κB pathway, we identified 13 statistically significant (lFDR<0.05) gene pairs of interest (**Table 3**)  Detailed results of the significant KCCA gene–gene coassociations for analysis of ovarian cancer risk of significant (lFDR≤0.05) gene–gene interactions from FOCI analysis ranked by estimated lFDRGene 2MAP3K3IL1BTAB1PELI3IKBKBTLR10MYD88TRAF7TNFRSF13CMAP3K8TAF4
Genes (11): PIK3CB, TBKBP1, BIRC3, MAP3K1, HEXIM1, PYCARD, IL1A, CASP8, MAP3K3, MAPK8, AZI2

Column: ejhg201369a.nxml--Unnamed_1
Genes (11): IKBKB, TAF4, TLR10, TNFRSF13C, MYD88, TAB1, MAP3K8, TRAF7, PELI3, MAP3K3, IL1B
